Paper: PMC2876132
Source: Rummagene, which extracts columns of genes from supplementary tables. Genes are given as human symbols even where the study used another organism, and not in the table's order.

Column: 1471-2105-11-234-S2.XLS-Table_S7_GSE11121_top200DCS-Unnamed_1
Caption: The functional analysis of the **2**  Additional file 2Supplemental material 2. XLS containing Table S7-S10  Click here for file
Genes (197): MYBL1 NT5DC2 DRC9 MLPH KRT81 FZD6 NES GLA SLC27A6 TUBB2B ORM2 KHDRBS3 RLN2 TMEM158 SOX11 TRIM29 SLC6A14 EN1 SPDEF VGLL1 CPS1 CSN3 NPR3 FABP7 CRYAB CD207 TF LALBA CITED1 DSC3 GGT1 PRAME TTYH1 CLDN10 ST8SIA1 TPBG SLC3A1 MID1 MMP10 SOSTDC1 EPHX3 TPSG1 PLAAT1 MAK DSC2 PRSS21 DKK1 AKR1B10 MFGE8 CYBA KLK12 ODC1 CA6 HSD17B2 ALDOC ROPN1B GPM6B PLP1 EPHB3 HTR1F LCN2 GSTA1 TSPAN8 UGT2B28 SCRG1 SCNN1B GALNT14 SIDT1 CDH19 LMO4 PCP4 COCH ORM1 PLEKHB1 CDH3 CX3CL1 NDRG1 ADGRG6 EDIL3 MUC16 DSG3 NDRG2 PI15 TCEAL4 ASCL1 ZIC1 DLK1 S100B UCHL1 NMU SRD5A1 CHI3L2 EGFR CHST2 IFRD1 ADGRG2 FOLR1 CACNA2D3 CRIP1 CLDN1 TNFRSF21 PIR DEFB1 KCNMB1 PTH2R CA9 CAMP PGBD5 ELF5 ART3 OLFM1 S100A1 SLC43A1 KRT86 PTPRN2 NFASC KLK8 MARCO KLK5 MYC PSAT1 ENTPD5 NETO2 FBP1 DSG1 MIA BMERB1 BBOX1 FAM171A1 TRIM58 LIN7A KLK10 NPDC1 ACE2 CRYL1 ACTA1 CLDN8 ME1 PTX3 CCL20 CBS PDZK1IP1 NCALD FHL1 TMEM45A MICAL3 KCTD14 BCL11A KLK7 KLK6 FOLH1 ELOVL5 LRRC31 SOX10 ACTR3B KRT16 WNT4 CCN6 SLPI PNMA2 SCHIP1 PLA2G2A MMP12 NFE2L3 ITGA6 MARCHF3 GASK1B KCNN4 KCNK5 TRIM2 TCF7L1 HACD1 TRH LY6D INPP4B BCL2A1 PRKX MLLT11 ABAT OGFRL1 SNPH OPRPN RYR1 RCAN1 PHGDH CALB2 GSTP1 MSLN CYB5R2 LDHB HOXB5 COL9A3 MAGEA12 IL1R2 ODAM ADM GPRC5B

Column: 1471-2105-11-234-S2.XLS-Table_S8_GSE11121_top200DE-Unnamed_1
Caption: The functional analysis of the **2**  Additional file 2Supplemental material 2. XLS containing Table S7-S10  Click here for file
Genes (197): CHAF1A ABAT TRIP13 CHAF1B DDX28 SF3B3 NCAPG PLSCR4 DIXDC1 SLC7A5 OGN PLK1 ORC6 IGF2 FANCE ANKRA2 DLGAP5 WDR19 CSAD MYBL2 RBM38 ZFPM2 NAP1L3 GTPBP4 MCM6 TMC5 RACGAP1 TROAP LMNB1 ZNF280D UGGT1 ISG20 KATNIP ORC1 KIFC1 APOBEC3B CEP55 SPC25 KLHL36 ELOA MRTFB KIF2C PIMREG EZH2 MCM10 NOLC1 CENPF SKP2 PSMB2 MCM2 PDGFD E2F8 DHODH FANCA CMC2 TOGARAM1 PILRB CILP NISCH HJURP ZCCHC24 KIF20A SYNC BTG2 MKI67 GTSE1 PIR IFITM2 CDH15 BIRC5 GLT8D1 STMN1 VPS4A DDX39A BYSL TACC3 CHEK1 NUSAP1 KCNG1 CENPA CFAP20 TIPIN LRRC32 MATN3 DHTKD1 ZNF263 CLK4 PVR GJA1 CDCA8 COL16A1 MCM5 AURKA TNN CDCA3 HSPA14 PSMA7 CDC20 KIF4A GINS3 AARS1 PSME4 ADRA2A HMGB3 HR TPX2 GPSM2 JAM3 RAD51 AURKB TXNRD1 CCT5 PRIM1 CENPN RBM5 MRPS12 RANBP1 BLM LAMP5 CTPS1 RRM2 CDT1 C1QTNF3 PURA XYLB TGFB3 BTG3 AKAP12 E2F1 CDC123 FEN1 TTK NCAPH PDK1 CCNB2 ESPL1 MVP HROB GGH CHST15 EMC8 FBXO22 STIL PDSS1 NDC80 ZWINT UCK2 OMD ZEB1 LRP8 PTTG1 UBE2C ASPM DSCC1 PRC1 H3C3 TCOF1 ASPN CDC25A SKA1 SEPHS1 NF2 EDNRA SPARCL1 ME1 MFAP4 PSMG1 FOXM1 MVD KIF11 MELK LRRC17 KIF14 CEBPG EXO1 ECM2 CASD1 ATAD3A TOP2A KIF23 EBP CDC45 CCNA2 DKC1 MN1 SNRPC CDKN3 ERCC6L ZNF423 SPAG5 BUB1B RECK ARHGAP11A BUB1 LOXL1 TK1 KCMF1
